Gene lists read by software from the paper's tables and supplementary files (Rummagene). Names were converted to human gene symbols, whatever the organism studied; row order is not kept.

Genes (92): METTL5, ZCCHC4, PCIF1, TRMT44, TGS1, METTL2A, RNGTT, CDK5RAP1, CDKAL1, BUD23, ALKBH8, TRMT9B, TARBP1, FBL, TYW3, FMR1, METTL4, TRIT1, NSUN2, TRMT61A, TRMT10B, THUMPD3, TRMT13, TFB2M, WDR4, HENMT1, RNMT, DIMT1, SAMTOR, SPOUT1, TRMT11, NSUN3, EMG1, METTL14, TRMT6, CMTR2, MRM3, ZC3H13, RBM15B, FTSJ1, METTL1, FDXACB1, TRMT10C, TRMT1, NSUN7, TRMO, FBLL1, NSUN5, TRMT10A, METTL3, MTERF4, WTAP, METTL25B, METTL6, HSD17B10, METTL8, MEPCE, FTSJ3, TRDMT1, CEBPZ, TRMT2B, MRM1, METTL16, THADA, PRORP, NSUN6, CBLL1, RBM15, TRMT112, TRMT2A, TRMT5, TMT1B, TRMU, TYW2, TMT1A, WDR6, TRMT61B, LARP7, RSAD1, TFB1M, TRMT1L, RAMAC, METTL15, NOP2, CMTR1, BCDIN3D, MRM2, METTL2B, VIRMA, LCMT2, THUMPD2, NSUN4
Column: 42003_2022_3821_MOESM3_ESM.xlsx-S_Data_1-Supplementary_Data_1_Known_RNA_methyltransferases_and_related_proteins_used_as_positive_set_Class_1; 42003_2022_3821_MOESM3_ESM.xlsx-S_Data_1-Unnamed_2; 42003_2022_3821_MOESM3_ESM.xlsx-S_Data_1-Unnamed_4
Caption: literature searches allowed us to identify 92 proteins involved in RNA methylation (Supplementary Data **1**)  Supplementary Data 1-5

Genes (9): MRM2, BUD23, PRORP, MRM3, TRMO, VIRMA, SAMTOR, SPOUT1, TRMT9B
Column: 42003_2022_3821_MOESM3_ESM.xlsx-S_Data_1-Unnamed_9
Caption: literature searches allowed us to identify 92 proteins involved in RNA methylation (Supplementary Data **1**)  Supplementary Data 1-5

Genes (99): WDR5, PRMT6, EXOSC5, POLR2B, FARS2, DDX56, SETD1B, METTL13, DDX21, DHX15, SETD1A, PRDM10, SETD2, POP4, KRR1, EHMT1, WDR3, HEATR1, SETD4, PRMT5, PRMT7, METTL21A, KARS1, ASH2L, UTP6, ASMTL, MOCS3, RBBP5, PCMTD2, PRDM15, SMYD4, ETFBKMT, HEMK1, SUZ12, CTU2, METTL23, NOL8, KMT2D, DNMT1, SUV39H1, EXOSC9, EZH2, RRP8, PRP4K, TRNT1, WDR36, PRMT3, NOL9, RTCB, EEF2KMT, EEF1AKMT1, SSB, MPHOSPH10, MTREX, PPIG, UTP3, RRP9, EXOSC2, VCPKMT, NDUFAF7, MTR, KMT2B, DKC1, EXOSC8, KMT5B, METTL25, MTO1, POP1, DIS3, PUS3, GART, EED, UTP23, RRP1B, PCMTD1, PUS1, HEMK2, NOP56, PRMT1, UTP20, SMYD5, TPMT, METTL17, UPF2, PRMT9, NOL11, RPP30, SNRPD3, RPF1, NSD1, METTL18, DPH5, UTP4, DCAF13, PRDM4, UTP18, CARM1, SUV39H2, SETDB1
Column: 42003_2022_3821_MOESM3_ESM.xlsx-S_Data_4-Supplementary_Data_4_Top_100_gene_predictions_based_on_the_GB_model_ensemble_of_the_full_feature_set
Caption: literature searches allowed us to identify 92 proteins involved in RNA methylation (Supplementary Data **1**)  Supplementary Data 1-5

Paper: PMC9411552
